Paper: PMC10127511
Gene lists read by software from the paper's tables and supplementary files (Rummagene). Names were converted to human gene symbols, whatever the organism studied; row order is not kept.

Column: 13058_2023_1644_MOESM1_ESM.docx-2-Isoform
Caption: show conditions dominated by oxidative phosphorylation (upper panel) and fermentative glycolysis (lower panel). Cytosol: CA**1**  Additional file 1. Supplementary tables and figures. Table S1 summarizes the clinical and pathological patient characteristics. Table S2 and S3 provide sequence information for primers and probes used for quantitative RT-PCR analyses. Table S4 and S5 give detailed information on the statistics analyses in Figs. 1 and 9. Figure S1 shows patterns of gene expression for carbonic anhydrases across breast cancer molecular subtypes. Figure S2 and S3 provide survival curves for Luminal A (Fig. S2) and Luminal B (Fig. S3) breast cancer patients stratified for carbonic anhydrase expression
Genes (14): ACTB CA5A CA14 CA7 CA5B CA3 CA2 CA4 CA6 CA9 RPS18 CA12 CA13 CA1

Column: 13058_2023_1644_MOESM1_ESM.docx-3-Gene
Genes (16): CA6 CA12 CA7 CA9 CA1 CA13 VEGFA CA3 HIF1A CA2 MMP1 CA14 CA5A SLC2A1 CA5B CA4
